Paper: PMC10984989
Source: Rummagene, which extracts columns of genes from supplementary tables. Genes are given as human symbols even where the study used another organism, and not in the table's order.

Column: 41541_2024_860_MOESM3_ESM.xlsx-Table-S3_deg_durable-vs-non-gene
Genes (1616): AASDHPPT, ABCC4, ABCE1, ABCF2, ABI3, ABL2, ABLIM1, ABRACL, ACBD3, ACLY, ACSL1, ACSL4, ACSL5, ACTG1, ACTN1, ACTN4, ACTR5, ADA, ADAM17, ADAM8, ADAMTS6, ADAP1, ADARB1, ADD3, ADGRE5, ADGRG1, ADO, ADORA2B, ADRB2, ADSS2, ADTRP, AFTPH, AGO2, AGPAT5, AHI1, AHNAK, AJUBA, AK1, AKAP13, ALDOA, ALKBH7, ALPK1, ALYREF, AMD1, AMIGO2, ANKRD12, ANKRD13A, ANKRD13B, ANKRD13D, ANKRD37, ANXA11, AOAH, AP5M1, APBB1IP, APMAP, APOBEC3C, APOBEC3D, APOBEC3F, APOBEC3G, APOBEC3H, APOL2, APOL6, APP, APRT, AQP3, ARAP2, ARCN1, ARF1, ARF4, ARF6, ARFGAP3, ARHGAP21, ARHGAP25, ARHGAP26, ARHGAP30, ARHGAP45, ARHGDIB, ARHGEF1, ARHGEF12, ARHGEF2, ARHGEF3, ARID5B, ARIH2, ARL2, ARL5A, ARL6IP1, ARL8B, ARPC1B, ARPC2, ARPC5L, ASCL2, ASNS, ASXL2, ATAD2, ATAD3B, ATF3, ATM, ATP13A3, ATP1A1, ATP1B2, ATP1B3, ATP2A3, ATP2B4, ATP5F1B, ATP5F1D, ATP5F1E, ATP5MC2, ATP5PD, ATP5PO, ATP6V0B, ATP6V0C, ATP6V0E1, ATP6V1B2, ATP9A, ATXN1, ATXN3, AURKAIP1, AUTS2, B2M, B3GNT2, B3GNT5, BACC1, BACH2, BAG4, BAIAP2, BATF3, BAZ1B, BCAS2, BCAT1, BCCIP, BCL2A1, BCL2L1, BCL2L11, BCL3, BEND3, BEX2, BEX3, BEX4, BHLHE40, BICD1, BICDL1, BIN1, BIRC3, BIRC6, BLTP3B, BMP8A, BOLA2B, BOP1, BORA, BPNT2, BRAF, BRI3BP, BRIX1, BSPRY, BST2, BTF3, BTG1, BTG2, BTG3, BZW1, C11orf96, C12orf57, C12orf75, C16orf46, C1D, C1QBP, C1orf21, C1orf52, CACNA2D2, CADM1, CALCB, CALM1, CALM2, CALR, CALU, CAMK2D, CANX, CARD16, CARMIL3, CARS2, CASP1, CBLB, CCDC107, CCDC12, CCDC61, CCDC71, CCDC86, CCDC88A, CCDC88B, CCL2, CCL3, CCL3L1, CCL4, CCL4L2, CCL5, CCND2, CCNG1, CCNH, CCNI, CCNT2, CCNYL1, CCR7, CCRL2, CCT2, CCT4, CCT6A, CCT7, CD109, CD160, CD2, CD200, CD226, CD247, CD28, CD37, CD3D, CD3G, CD4, CD40LG, CD44, CD48, CD55, CD58, CD6, CD69, CD72, CD81, CD82, CD83, CD84, CD8A, CD8B, CD96, CD99, CDC42EP3, CDC42SE2, CDC45, CDCA8, CDK2AP1, CDK2AP2, CDK4, CDK6, CDKN2D, CEACAM19, CEBPD, CEBPZ, CEMIP2, CENPN, CENPV, CEP20, CERS2, CES1, CFAP36, CFDP1, CFLAR, CGGBP1, CHD1, CHD4, CHM, CHMP4B, CHN2, CHP1, CHST11, CHST12, CHST7, CHSY1, CHURC1, CIART, CISD3, CKS2, CLEC2B, CLEC2D, CLIC1, CLTB, CLTC, CLUH, CMC2, CMPK1, CMPK2, CMTM8, COA3, COG3, COMMD5, COMMD6, COPA, COPE, COPG1, COPRS, CORO1A, CORO7, COX20, COX4I1, COX6A1, COX7C, CPD, CPNE7, CRADD, CREB3L2, CREBRF, CREM, CRIM1, CRLS1, CRTAM, CRY1, CSE1L, CSF2, CSKMT, CSMD1, CSNK1G3, CSNK2A1, CSRNP1, CST7, CSTF2, CTDSP1, CTNNA1, CTPS1, CTSC, CTSD, CTSL, CTSO, CTSW, CUL1, CUL3, CUTA, CX3CR1, CXADR, CXCR3, CXCR4, CXXC5, CYBA, CYC1, CYCS, CYLD, CYP27B1, CYSLTR1, CYTIP, DAPK1, DBF4, DCAF13, DCAKD, DCK, DCTPP1, DCUN1D5, DDOST, DDX18, DDX19A, DDX21, DDX28, DDX39A, DDX3X, DEK, DEPDC7, DFFA, DGKA, DHX58, DIAPH1, DIPK1A, DKC1, DKK2, DNAAF2, DNAJB11, DNAJB12, DNAJB9, DNAJC3, DNPH1, DNTTIP2, DOT1L, DPH2, DPP8, DPYSL2, DRC9, DTHD1, DTX3L, DUSP10, DUSP18, DUSP2, DUSP4, DUSP5, DVL3, DYNLT3, DYRK3, EBNA1BP2, EBPL, ECHDC1, EDARADD, EDEM2, EEF1A1, EEF1AKMT4, EEF1B2, EEF1D, EEF1G, EEF2, EEF2KMT, EEIG1, EEIG2, EFCAB14, EFHC1, EFHD2, EFNA3, EGR1, EGR2, EGR3, EHD4, EIF1AX, EIF2AK3, EIF2S3, EIF3A, EIF3B, EIF3C, EIF3E, EIF3F, EIF3H, EIF3I, EIF3L, EIF4A1, EIF4E, EIF4EBP1, EIF4G1, EIF4G3, EIF5, EIF5A, EIF5B, EIF6, EMB, EMC1, EMC3, EMD, EMP3, ENC1, ENO1, ENSA, EOMES, EPAS1, EPB41, EPOP, EPS15, EPSTI1, ERAP2, ERCC3, ERFL, ERN1, ERO1B, ERP29, ERRFI1, ETF1, ETHE1, ETS1, ETS2, EVC2, EVI2A, EVI2B, EVL, EXO1, EXOC7, EXOG, EXOSC3, EXOSC9, F2R, F5, FAAH2, FABP5, FAM107B, FAM13B, FAM241A, FAM89B, FAS, FASLG, FASTKD1, FAU, FBLN7, FBXO11, FBXO28, FBXO34, FBXO36, FBXW11, FCMR, FCRL3, FCRL6, FDX1, FEZ1, FGFBP2, FGFRL1, FGGY, FHIP2B, FHIT, FHL3, FICD, FIRRM, FIS1, FKBP14, FKBP15, FKBP4, FLOT1, FLT3LG, FLVCR1, FMR1, FNBP1, FNDC9, FOS, FOSB, FOSL1, FOSL2, FOXO3B, FOXP4, FRAT2, FRS2, FRYL, FTL, FTSJ3, FUBP1, FUNDC2, FXYD5, FYB1, FYN, G3BP1, G6PD, GABARAPL1, GABPB1, GADD45A, GADD45B, GAPDH, GAR1, GARNL3, GBP1, GBP4, GBP5, GCA, GCH1, GCLC, GCNT1, GCNT2, GEM, GFI1, GFOD1, GFUS, GGA2, GIMAP1, GIMAP4, GIMAP5, GIMAP6, GIMAP7, GJC1, GK5, GLCCI1, GLMN, GLRX, GLRX3, GLRX5, GLUD1, GMPPB, GNA12, GNAI2, GNAS, GNG2, GNG4, GNL1, GNL2, GNL3, GNLY, GNPTAB, GNRH1, GOLGA5, GOSR2, GPAT2, GPATCH1, GPATCH4, GPD2, GPN2, GPR137B, GPR141, GPR174, GPR18, GPSM3, GPT2, GPX3, GRAMD1B, GRAMD4, GRAP2, GRINA, GRPEL1, GSE1, GSPT1, GSTK1, GSTP1, GTF2F2, GTF2H2, GTF3C1, GTPBP4, GUF1, GYS1, GZMA, GZMB, GZMH, GZMK, H1-10, H2AX, H2AZ1, H3-3A, H3-3B, HAPLN3, HAVCR2, HBB, HCCS, HCST, HEBP2, HECTD2, HELB, HENMT1, HERPUD1, HIF1A, HIGD2A, HINT1, HINT2, HIRIP3, HIVEP2, HIVEP3, HK1, HLA-A, HLA-B, HLA-C, HLA-DPA1, HLA-DPB1, HLA-DQB1, HLA-DRA, HLA-DRB1, HLA-E, HM13, HMGB1, HMGB2, HMGCS1, HMGXB3, HNRNPA2B1, HNRNPA3, HNRNPAB, HNRNPC, HNRNPDL, HNRNPLL, HNRNPU, HOOK2, HOOK3, HOPX, HOXB6, HSP90AB1, HSP90B1, HSPA13, HSPA4, HSPA5, HSPA6, HSPA8, HSPA9, HSPB1, HSPBP1, HSPD1, HSPE1, HSPH1, HUWE1, HYOU1, IBA57, ICOS, ID2, IER3, IER3IP1, IER5L, IFI44, IFI44L, IFIT1, IFIT3, IFITM1, IFITM10, IFNG, IFNGR2, IFRD2, IFT46, IFT70A, IGF2R, IKZF1, IKZF3, IL15, IL17RC, IL18RAP, IL2, IL21, IL21R, IL2RG, IL3, IL32, IL6ST, IL7R, ILF2, IMP4, ING1, INPP1, INPP5K, IQGAP1, IRF1, IRF2, IRF3, IRF4, IRF8, ITCH, ITGA1, ITGA5, ITGAV, ITGB1, ITGB7, ITM2B, ITM2C, ITPRIPL2, JAK1, JAML, JARID2, JTB, JUND, KANK3, KBTBD8, KCMF1, KCNK5, KCTD6, KDELR2, KDM5B, KDM6B, KDSR, KIAA0513, KIAA1671, KIF21A, KIF3B, KIFC3, KIR2DL1, KIR3DL1, KLF10, KLF2, KLF9, KLRC2, KLRC3, KLRC4, KLRD1, KLRG1, KLRK1, KMT2A, KMT2E, KNDC1, KPNA2, KPNA6, KRCC1, LAG3, LAIR1, LAIR2, LAMP1, LAMP3, LAMTOR5, LAPTM5, LAX1, LCK, LCORL, LDHA, LDHB, LDLRAD4, LEF1, LEMD3, LETMD1, LGALS3BP, LIMD2, LIMK1, LINS1, LITAF, LIX1L, LMAN2, LMF2, LPGAT1, LPIN2, LRRC59, LRRC8B, LRRFIP1, LRRFIP2, LRRN3, LSM1, LTB, LTBP3, LTBP4, LTV1, LY6E, LY9, LYAR, LYSMD2, LYST, M6PR, MACF1, MAGOH, MAL, MAML1, MAML2, MAMLD1, MANF, MAP1LC3A, MAP1LC3B, MAP2K3, MAP3K8, MAP4K2, MAP4K5, MAP6D1, MAPK1, MAPK1IP1L, MAPKAPK2, MAPRE2, MAST3, MAT2A, MAT2B, MATK, MATR3, MAVS, MAX, MBD3, MCAT, MCCC2, MCOLN2, MCTP2, MCUB, MDFIC, MECP2, MET, METRNL, METTL1, MFNG, MFSD2A, MGAT2, MGAT4A, MGAT5, MICOS13, MIDEAS, MIF, MIOS, MIS12, MITD1, MKNK2, MKRN1, MLEC, MLH1, MLLT6, MLYCD, MMP23B, MORC3, MOSPD1, MPHOSPH6, MPZL3, MRPL12, MRPL15, MRPL17, MRPL33, MRPL4, MRPL57, MRPS12, MRPS17, MRPS33, MRPS6, MRTO4, MSL3, MSN, MST1R, MT-CO1, MT-ND5, MTA2, MTERF2, MTFP1, MTIF3, MTMR2, MTMR3, MTMR9, MTPAP, MTRF1L, MTRFR, MTSS1, MUL1, MVP, MXD4, MXRA7, MYBBP1A, MYC, MYDGF, MYL11, MYL12A, MYL12B, MYO1F, MZT2A, MZT2B, NAA15, NAB2, NACA, NACC1, NACC2, NADK, NAF1, NAGK, NAMPT, NAP1L4, NAT10, NBDY, NBL1, NCALD, NCBP2, NCKAP1L, NCLN, NCOA2, NCOR2, NCR3LG1, NCS1, NDFIP1, NDFIP2, NDUFA12, NDUFA7, NDUFAB1, NDUFAF2, NDUFAF5, NDUFS7, NDUFV3, NEDD9, NELFA, NELL2, NEMP1, NETO2, NEU1, NFAT5, NFATC1, NFATC3, NFIL3, NFKB1, NFKBID, NFU1, NHP2, NIBAN1, NIFK, NINJ1, NIP7, NIPA1, NIPA2, NIPAL1, NIPSNAP1, NKG7, NMB, NME1, NME7, NMI, NMRK1, NOC4L, NOL12, NOL6, NOLC1, NOP10, NOP16, NOP53, NPC2, NPM3, NR3C1, NR4A1, NR4A2, NR4A3, NSA2, NSF, NT5E, NUCLEOLIN, NUDT15, NUDT4, NUMB, NUP153, NUP188, NUP88, NXPH4, NXT1, OASL, OAZ1, OCIAD2, ODC1, ODF2L, OGA, OGG1, OGT, ORAI1, OS9, OSBPL3, OST4, OSTC, OTUD4, OTULIN, OXNAD1, P4HB, PA2G4, PABPC1, PAFAH1B2, PAGR1, PAICS, PAK1IP1, PALLD, PAM, PAN2, PANK3, PAPOLA, PARK7, PARP10, PARP4, PARP9, PASK, PBRM1, PBXIP1, PCBP1, PCBP2, PCID2, PCSK1N, PDCD1, PDCD2L, PDE3B, PDGFA, PDGFD, PDHA1, PDIA6, PDXK, PEA15, PEAK1, PEBP1, PELO, PES1, PEX11G, PEX19, PFAS, PFDN5, PFDN6, PFKP, PGAM1, PGGHG, PHACTR2, PHF1, PHF6, PHIP, PHLDA1, PHLDB1, PHLDB2, PI4K2A, PIEZO1, PIGT, PIK3AP1, PIK3CA, PIK3IP1, PIM2, PIM3, PINX1, PIP4K2A, PIP5KL1, PITPNA, PITPNB, PITRM1, PKM, PLAAT4, PLAC8, PLCB1, PLCL1, PLCXD2, PLEK, PLK3, PLOD3, PLP2, PLPPR2, PM20D1, PMAIP1, PMEPA1, PMM2, PMPCA, PNO1, PNRC1, POFUT3, POLD3, POLR1A, POLR1B, POLR1C, POLR2K, POLR3A, POLR3H, POM121, POMP, PPARD, PPDPF, PPFIA1, PPIF, PPM1M, PPME1, PPP1R14B, PPP1R16B, PPP1R2, PPP2CA, PPP4R3B, PPRC1, PRDM15, PRDX1, PRELID1, PREX1, PRF1, PRKAR1A, PRKCH, PRMT1, PRMT2, PRMT5, PRNP, PRPF38B, PRR5L, PRRC2C, PRRX2, PRSS23, PSAT1, PSIP1, PSMA3, PSMA7, PSMB10, PSMB2, PSMB3, PSMB7, PSMB9, PSMC4, PSMD11, PSMD13, PSMD5, PSMD8, PSME1, PSME3, PSME4, PTBP1, PTGER2, PTGER4, PTMS, PTPN1, PTPN12, PTPN22, PTPN7, PTPRC, PTPRE, PTPRJ, PUF60, PUM3, PUS7, PWP1, PYCR1, PYHIN1, QTMAN, R3HDM4, RAB27A, RAB38, RAB4A, RAB8B, RAC2, RACK1, RAMAC, RAN, RANBP1, RAP1B, RAPGEF6, RARA, RASAL3, RASGRP2, RASSF5, RBBP8, RBM12, RBM42, RBM48, RBM8A, RBMX, RBPJ, RCAN3, RDH10, RDH14, RECK, REL, REV1, RGCC, RGP1, RGS16, RGS3, RHOG, RIC8B, RIGI, RILPL2, RIN3, RIOK1, RIOX2, RIPK2, RIPOR2, RLF, RNASEH1, RNASET2, RNF111, RNF19A, RNF213, RNFT1, RNMT, RNPEP, RO60, ROCK1, RORA, RPN1, RPN2, RPSA, RRAGA, RRBP1, RRM2B, RRP12, RRS1, RSAD2, RSF1, S100A11, S100A6, S100PBP, S1PR1, S1PR4, S1PR5, SAMD3, SAMD9L, SAMHD1, SAR1A, SAR1B, SARAF, SASH3, SAT1, SCML1, SCML4, SCN1B, SCN8A, SCNM1, SCOC, SDC4, SDCBP, SDF2L1, SEC13, SEC61A1, SEC61B, SEC61G, SEL1L, SELENOK, SELENOS, SELENOT, SELENOW, SELL, SEMA4D, SEMA7A, SENP3, SEPHS2, SEPTIN7, SERPINB1, SERPINB9, SERPINE2, SERTAD1, SESN3, SETBP1, SETD2, SF3B5, SFPQ, SGTB, SH2B3, SH2D1A, SH2D2A, SH3BGRL3, SHF, SIAH2, SIK3, SIPA1L2, SIT1, SKA1, SKIC2, SLA, SLA2, SLAIN2, SLAMF1, SLAMF6, SLAMF7, SLC12A6, SLC12A7, SLC15A4, SLC16A1, SLC1A5, SLC20A1, SLC22A5, SLC25A17, SLC25A32, SLC25A33, SLC25A4, SLC27A2, SLC29A1, SLC2A8, SLC30A7, SLC31A2, SLC35B1, SLC35E4, SLC35G2, SLC39A14, SLC39A7, SLC39A9, SLC3A2, SLC40A1, SLC43A3, SLC48A1, SLC4A7, SLC5A3, SLC6A8, SLC7A1, SLC7A5, SLCO4A1, SLFN13, SLX9, SMAD3, SMARCA5, SMARCC2, SMC5, SMDT1, SMIM18, SMOX, SMS, SNAPC4, SNF8, SNIP1, SNRPA, SNRPB, SNTB2, SNUPN, SNX15, SNX20, SNX8, SNX9, SOCS1, SOCS3, SP140, SP140L, SPAG1, SPAG9, SPART, SPCS2, SPEN, SPHK1, SPHK2, SPINT1, SPINT2, SPIRE1, SPN, SPOCK2, SPR, SPRY1, SPTSSA, SPTY2D1, SQOR, SRCAP, SREK1, SREK1IP1, SRGN, SRM, SRP68, SRPRB, SRRM2, SRRT, SRSF2, SRSF5, SRSF7, SRXN1, ST13, ST6GALNAC2, ST8SIA4, STARD4, STAT1, STAT2, STAT4, STAT5A, STING1, STK4, STMN1, STMN3, STN1, STRAP, STRIP2, STT3A, STX3, SUFU, SUPT16H, SUPT4H1, SURF4, SYNCRIP, SYNE1, SYNGR1, SYNGR3, SYNJ2BP, SYT11, SYTL2, TACC1, TACC3, TAF13, TAF1B, TAF2, TAGAP, TAGLN2, TARS1, TASP1, TBC1D2B, TBCD, TBL1XR1, TBX21, TC2N, TCAF2, TCERG1, TCF7, TCF7L2, TDP1, TESK1, TFB2M, TFDP1, TFRC, TGFB1, TGFBR3, TGFBR3L, TGIF1, THBS1, THEM4, THEM5, THEMIS, THOC3, THOP1, TIAM2, TIGIT, TIMM10, TIMM22, TIMM23, TIMM50, TIMM8A, TIMM9, TLCD3A, TLE5, TLN1, TM9SF1, TM9SF2, TMBIM1, TMBIM6, TMC6, TMED10, TMED9, TMEM106B, TMEM116, TMEM123, TMEM126A, TMEM140, TMEM165, TMEM167A, TMEM181, TMEM185B, TMEM201, TMEM214, TMEM217, TMEM219, TMEM243, TMEM33, TMEM35B, TMEM39A, TMEM64, TMEM9B, TMIGD2, TMSB10, TMSB4X, TNF, TNFAIP3, TNFAIP8, TNFRSF14, TNFRSF1A, TNFRSF1B, TNFRSF25, TNFRSF9, TNFSF11, TNFSF13B, TNFSF14, TNFSF9, TNIK, TNIP3, TNPO2, TNRC6C, TOB1, TOMM34, TOMM40, TOMM5, TOMM7, TPI1, TPST2, TPT1, TRABD2A, TRADD, TRAF1, TRAF3IP3, TRAFD1, TRAPPC1, TRAT1, TRIB1, TRIB2, TRIM21, TRIM5, TRMT1L, TRMT61A, TSC22D3, TSHZ2, TSLIG3C, TSN, TSR1, TSSK6, TTC16, TTC33, TTC5, TUBA1A, TUBA1B, TUBA1C, TUBA4A, TUSC2, TUT7, TWSG1, TXLNA, TXNIP, TYMP, TYW1B, UAP1, UBA3, UBA52, UBALD2, UBB, UBC, UBE2D3, UBE2E3, UBE2F, UBE2L6, UBE2Q2, UBE2S, UBL5, UBLCP1, UBQLN2, UCK2, UFM1, UGP2, UGT8, UQCRB, UQCRFS1, USP12, UTP11, UTP14A, UTP3, UTP4, UXT, VAMP8, VASP, VAV3, VCL, VCP, VCPKMT, VDAC1, VMP1, VPS13B, VPS36, VPS37B, VPS8, VSIR, VTI1A, VTI1B, VWA5A, WARS1, WDR1, WDR3, WDR35, WDR43, WDR46, WDR5, WDR89, XAF1, XBP1, XCL1, XCL2, XRN1, YARS1, YBX1, YBX3, YJU2B, YPEL3, YRDC, YTHDF3, YWHAQ, ZBED2, ZBTB32, ZBTB39, ZC3H12A, ZC3H15, ZC3H18, ZC3H6, ZC4H2, ZEB2, ZFP36, ZFP36L1, ZFP82, ZFP91, ZFP92, ZMAT2, ZMIZ1, ZNF142, ZNF16, ZNF256, ZNF260, ZNF277, ZNF335, ZNF33A, ZNF410, ZNF511, ZNF529, ZNF562, ZNF580, ZNF593, ZNF614, ZNF644, ZNF652, ZNF655, ZNF706, ZNF827, ZNF836, ZNG1F, ZPR1, ZSWIM6

Column: 41541_2024_860_MOESM4_ESM.xlsx-Table-S3_deg_transient-vs-non-gene
Genes (331): AASDH, ABCE1, ABHD12, ACAP1, ACD, ACTB, ACTG1, ACTN4, ADGRE5, ADSL, AHNAK, ALDH9A1, ALG5, ANGEL1, ANTXR2, ANXA1, ANXA2, ANXA4, AP1G2, AQP3, ARMC1, ASF1A, ATP1A1, ATP6AP2, AUTS2, B4GALT1, BCAP29, BCL10, BCL7B, BHLHE40, BLOC1S6, BOD1L1, BOLA2B, BRD4, BSCL2, BTF3L4, C16orf54, C1orf216, CABP4, CALM3, CAMK1D, CAPZA1, CC2D1B, CCDC107, CCDC167, CCL20, CCNL1, CD151, CD226, CD58, CD69, CDC25B, CDC42SE2, CDKN1A, CENPK, CENPT, CERT1, CGRRF1, CHD8, CLCF1, CLDND1, CLIC1, CLINT1, CLTA, CLTC, CMPK1, CMTM6, CNIH1, COX16, CPNE5, CRIP1, CRLF3, CRYL1, CS, CTSH, CYBA, DAP3, DCTD, DCTN2, DEDD2, DHX30, DLGAP4, DNAJB9, DNAJC15, DUSP5, DYNLT3, EAF1, ELK3, ELOVL4, EMC1, EMP1, ERN1, ERP44, ERVK3-1, ESF1, ETNK1, EYA3, EZR, FAM50A, FERMT3, FIS1, FNBP1, FOS, FRMD4B, FTH1, FXYD5, FYRD1, GALM, GBP2, GMCL1, GNG2, GNL2, GOLPH3, GPR137B, GPR171, GPR68, GSDMD, GSKIP, GSTO1, GSTP1, GTF2F1, GTPBP6, HDAC4, HMGN4, HNRNPU, HSPA1A, IFI30, IL2, IL4I1, IL7R, ILF3, ING4, IRF2BP2, IRF9, IRS2, ITGB1, JMJD6, KGD4, KIF3B, KLF6, KLRB1, KMT2D, KRT7, LAPTM4A, LCP1, LETM1, LGALS1, LGALS3, LMNA, LMNB2, LSM14A, LSM5, LTF, MAP3K1, MAST1, MASTL, MAT2B, MB21D2, MBD1, MBP, MED19, MED9, METTL5, MFHAS1, MGAT1, MIB2, MLLT6, MMUT, MOB3A, MORF4L1, MRPL11, MRPL28, MRTO4, MT-ATP8, MTIF3, MTMR14, MYL12A, MYO9A, NAP1L1, NCOA7, NDUFS2, NMT1, NOL11, NOM1, NPDC1, NPEPL1, NPHP4, NRROS, NUP153, NUP205, NUP88, P2RX4, P2RY8, PACSIN2, PARD6A, PCBP4, PCNT, PHACTR2, PLP2, PLPP2, PMF1, PMVK, PNP, POLM, PPP1R12A, PPP2R5E, PPP4R1, PPP4R2, PPP6C, PPT1, PRDM1, PRKAG2, PSMC4, PSMD11, PTPN1, PTPN7, PYROXD1, QTRT2, RAI14, RANBP9, RAP1A, RBM22, REV1, RHOF, RIMOC1, RIPK2, RNF122, RNF14, RNF220, RNF7, RO60, RORC, RPF2, RPRD2, RRAGA, RSAD2, RTF2, S100A11, S100A4, S100A6, SAMM50, SEC23A, SEC62, SEC63, SEPTIN6, SERPINB2, SF3A3, SF3B5, SGPP1, SH2D2A, SH3BGRL3, SIK1, SIRAL2, SLC1A5, SLC20A2, SLC25A39, SLC39A8, SLC71A1, SNRK, SNRNP40, SNX17, SOCS2, SPCS3, SPRED2, SRA1, SRP68, SRP72, SRPK2, ST13, STING1, STK16, STK24, SUZ12, SYT4, SYTL3, TALDO1, TBK1, TES, THAP9, TKT, TLR3, TMBIM1, TMEM101, TMEM160, TMEM214, TMEM9B, TMSB4X, TNF, TNFAIP3, TNFAIP8, TNFRSF18, TNFRSF4, TNFSF13B, TPBG, TPD52, TPM4, TRADD, TRAPPC9, TSLP, TSPAN18, TSTD1, TTC17, TUBB2A, TXNDC5, UBE2D2, UBE2Q2, UBE2R2, UBE2S, UBE2V1, UBQLN1, UQCC4, USP22, VDAC3, VEGFB, VIM, YIPF3, YWHAE, YWHAH, ZDHHC18, ZDHHC3, ZFAND3, ZFAND6, ZNF107, ZNF121, ZNF207, ZNF283, ZNF384, ZNF420, ZNF622, ZNF706, ZNF721

Column: 41541_2024_860_MOESM5_ESM.xlsx-Table-S3_deg_cd8_durable-vs-tra-gene
Genes (50): APOBEC3G, ATP1B3, CCL4, CCL5, CD3D, CD48, CFLAR, CHM, COX4I1, CST7, EEF1A1, EEF1B2, EEF1G, EEIG1, FAU, FNBP1, FOS, FXYD5, GAPDH, GCH1, HLA-B, IL3, IRF1, KLRD1, LAMP1, LDHA, LTB, LYST, MAP2K3, NAMPT, NKG7, PABPC1, PARK7, PFDN5, PGAM1, PKM, PPP1R2, PRF1, RACK1, RCAN3, RGCC, RPSA, S100A6, SLA, SRGN, TAGAP, TMSB4X, TNFRSF1B, VSIR, ZFP36L1

Column: 41541_2024_860_MOESM6_ESM.xlsx-v160_wd_cd8_durable_c-vs-b_2022-gene
Genes (757): AAK1, AAMP, AARS1, ABHD17A, ABI1, ABLIM1, ABRACL, ACAP1, ACAP2, ACBD3, ACTR2, ADAR, ADD1, ADH5, ADO, ADRM1, AGO2, AHI1, AKAP9, AKNA, ALDOA, ALKBH7, AMD1, ANKRA2, ANKRD13D, ANKRD17, ANP32E, ANXA1, ANXA2R, APOBEC3G, ARGLU1, ARHGAP26, ARHGDIB, ARHGEF1, ARHGEF3, ARID4B, ARID5B, ARL5A, ARL5B, ARL6IP5, ARL8B, ARMC8, ARRDC1, ASF1A, ASH1L, ATP1A1, ATP1B3, ATP5IF1, ATP5MC3, ATP5ME, ATP5PF, ATP6AP1, ATP6V0E1, ATP6V1C1, ATPAF1, ATXN10, BACH2, BAG4, BAZ2A, BCL11B, BCL2A1, BCL2L1, BCL7C, BDP1, BICDL1, BIN1, BIRC3, BIRC6, BLOC1S2, BOD1L1, BORCS7, BRD2, BTG3, BTN3A3, BUD31, BZW1, C1D, C1QBP, C1orf21, C5orf22, CAMK2D, CAMK4, CBLB, CCDC107, CCDC12, CCDC59, CCDC85B, CCL3, CCL4, CCL4L2, CCNH, CCSER2, CCT3, CCT5, CCT6A, CD160, CD226, CD247, CD3D, CD3E, CD3G, CD47, CD48, CD5, CD52, CD81, CD82, CD84, CD8A, CD8B, CDC27, CDC42SE2, CDC50A, CDK11A, CDK4, CDK6, CDKN1B, CEMIP2, CENPC, CENPV, CEP120, CEP57, CFLAR, CHD7, CHMP1A, CHMP4B, CHMP5, CIRBP, CKLF, CKS2, CLASRP, CLDND1, CLEC2B, CLPTM1, COMMD6, COPE, CORO1A, COX4I1, COX7A2, CPD, CPNE3, CRIP1, CRTAM, CS, CSRNP1, CTNNA1, CTPS1, CTSA, CTSD, CUL1, CXCR3, CXCR4, CYBA, CYBC1, CYCS, CYTIP, DBNL, DCAF13, DCAF15, DCP1A, DDX18, DDX21, DDX3X, DDX6, DGCR6L, DHX9, DIAPH1, DNAJB1, DNAJB11, DNAJB6, DNAJC1, DNTTIP2, DPP9, DPYD, DTD1, DUSP1, DUSP2, DUSP5, EBNA1BP2, ECH1, ECI2, EEF1A1, EEF1D, EGR2, EHD1, EIF1, EIF3B, EIF3F, EIF3I, EIF3L, EIF3M, EIF4A1, EIF4A2, EIF4B, EIF4G1, EIF4H, EIF5A, EIF5B, EMC10, EML4, ENO1, EPB41, EPOP, EPS15L1, ERAP2, ERP29, ETF1, ETFA, ETFB, ETS1, EVI2A, EXOSC1, F2R, FAAP20, FABP5, FAM107B, FAM117A, FAM162A, FARSA, FASLG, FAU, FDXACB1, FGD3, FIG4, FKBP1A, FKBP8, FLOT2, FMNL1, FTH1, FTL, FUBP1, FUNDC2, FUT8, FXYD5, FYB1, G3BP1, GABARAP, GABARAPL1, GABARAPL2, GALNT1, GAPDH, GBP2, GCHFR, GGA2, GIMAP4, GIMAP7, GIPC1, GIT2, GLMN, GLS, GNAS, GNL2, GOLGA8A, GOPC, GPHRA, GRAP2, GRK6, GRPEL1, GSTK1, GTF2E2, GTPBP10, GTPBP4, GZMB, H1-10, H1-3, H1-4, H4C3, HACD3, HENMT1, HIKESHI, HIVEP3, HLA-A, HLA-E, HMG20B, HMGN3, HNRNPA2B1, HNRNPAB, HNRNPDL, HNRNPH2, HNRNPUL1, HOPX, HSP90AB1, HSPA5, HSPA8, HSPA9, HSPB1, HSPD1, HSPH1, HTRA2, ICE1, IDH2, IDS, IER5, IFITM1, IFNG, IFT43, IGF2R, IL16, IL21R, IL32, IL7R, ILF2, IMP4, IQCB1, IRF4, IRF8, IRF9, ITGA4, ITM2B, ITM2C, JADE1, JAGN1, JARID2, JUNB, JUND, KAT7, KCTD17, KDM6B, KIF21A, KIF2A, KLF10, KLF13, KLF6, KLF9, KPNA2, KRR1, LAGE3, LAPTM5, LCK, LDLRAP1, LGALS1, LIMD2, LNPEP, LPXN, LRRC47, LRRFIP2, LSM14A, LSP1, LTBP4, LUC7L2, LY6E, MAML2, MAP2K2, MAP2K3, MAP3K8, MAP7D1, MAT2A, MAX, MAZ, MBD4, MBIP, MBP, MCMBP, MCUB, MDFIC, MEF2A, METRNL, METTL23, MGAT2, MIA2, MIA3, MKRN1, MON1B, MPHOSPH9, MRFAP1, MRPL10, MRPL16, MRPL21, MRPL3, MRPL4, MRPL57, MRPS17, MRPS18B, MT-ATP6, MT-ATP8, MT-CO1, MT-CO2, MT-CO3, MT-CYB, MT-ND1, MT-ND2, MT-ND3, MT-ND4, MT-ND4L, MT-ND5, MT-ND6, MTF1, MTF2, MTPN, MXD4, MXRA7, MYBBP1A, MYCBP, MYDGF, MYH9, MYL12A, MZT1, MZT2A, NAB2, NACA, NAMPT, NCBP3, NCF1, NCS1, NDFIP1, NDUFA2, NDUFA3, NDUFA6, NDUFAF3, NDUFB10, NFKB1, NFKBID, NGDN, NHP2, NME1, NME2, NMRK1, NOL7, NOLC1, NOP10, NOP16, NPM1, NR4A1, NR4A2, NR4A3, NSD1, NTMT1, NUB1, NUCB1, NUCLEOLIN, NUDT22, NUDT4, NUP133, NXPH4, OCIAD2, ODC1, OFD1, OGA, OSBPL3, OSTF1, P2RY10, PAFAH1B1, PAICS, PAIP2, PAM, PANK2, PARK7, PARL, PARP12, PARP15, PARP8, PARVG, PAXX, PBXIP1, PCM1, PDCD4, PDCD7, PDE4D, PDHA1, PDIA6, PEBP1, PFDN5, PFKP, PGAM1, PGGHG, PHF1, PHF3, PHLDA1, PIGT, PIM3, PITPNC1, PKM, PKN1, PLAAT4, PLCL2, PLEC, PLEK, PLK3, PLP2, PMAIP1, PMF1, PMS2, PNKD, POLE3, POLR1C, POLR1F, POLR1H, POLR2H, POMP, POP7, PPA1, PPDPF, PPP1CA, PPP1CC, PPP1R15A, PPP1R2, PPP2R2D, PPP2R5A, PPP2R5C, PPT1, PQBP1, PRCC, PRDX1, PRDX5, PRF1, PRKCH, PRNP, PRPF18, PRR5L, PRRC2A, PSIP1, PSMA1, PSMA4, PSMB10, PSMB7, PSMB9, PSMC1, PSMC2, PSMC5, PSMD11, PSMD7, PSME1, PTGER4, PTP4A2, PTPN11, PTPN4, PTPRC, PTPRCAP, PTPRE, PUM3, RAB27A, RAB5B, RAB8B, RAC2, RAF1, RAN, RASAL3, RASSF5, RBL2, RBM19, RBM3, RBM38, RBM8A, RBPJ, RCSD1, REL, RER1, RGCC, RGS10, RGS19, RHEB, RHOG, RILPL2, RIN3, RNF121, RNF166, RNF19A, RNF213, RORA, RPN1, RRP15, RSRP1, RWDD1, RXYLT1, S100A4, S100A6, S100PBP, S1PR1, S1PR4, SAMHD1, SARAF, SBF1, SCAF4, SCP2, SDAD1, SDCBP, SDF2L1, SDHAF2, SEC61A1, SEC61B, SEC61G, SELENOS, SELPLG, SEM1, SEPTIN9, SERINC3, SERPINB9, SFPQ, SFSWAP, SGTA, SH3BGRL, SHISA5, SIAH2, SINHCAF, SIRAL2, SLA, SLA2, SLAMF1, SLAMF7, SLC1A5, SLC38A10, SLC39A10, SLC39A3, SLC3A2, SLC71A2, SLC7A1, SLC7A5, SLFN5, SLIRP, SMAD7, SMC5, SNRPB, SNRPD1, SNRPE, SNRPN, SNUPN, SNX19, SNX2, SNX9, SOD2, SORL1, SP100, SPAG9, SPATC1L, SPEN, SPOCK2, SQLE, SRGN, SRPRB, SRRT, SRSF10, SRSF11, SSR3, STARD4, STAT5A, STAU1, STK17A, STK17B, STOM, STRAP, STUB1, SUN2, SUPT16H, SURF4, SYNE1, SYNRG, TAGAP, TARDBP, TARS1, TASP1, TAX1BP1, TBC1D10C, TBCD, TBP, TC2N, TCAF2, TCERG1, TCF25, TCF3, TECR, TESK1, TESPA1, TGIF1, TIMM17A, TIMM23, TLE5, TM2D3, TMED4, TMED7, TMED9, TMEM109, TMEM14B, TMEM167A, TMEM50A, TMF1, TMOD3, TMPO, TMSB10, TMSB4X, TMX4, TNF, TNFAIP3, TNFAIP8, TNFRSF1B, TNFRSF9, TNFSF14, TNFSF9, TOMM20, TOMM22, TOMM34, TOMM40, TOMM5, TOMM7, TOP1, TPI1, TRA2A, TRAF1, TRAPPC6B, TRIM22, TRIM4, TSC22D3, TSR1, TUBA1A, TUBA1B, TUBA1C, TVP23B, TXNIP, U2AF2, UBA5, UBA52, UBB, UBE2D3, UBE2E1, UBE2F, UBE2L3, UBE2S, UBN1, UFL1, UHMK1, UNC119, UPP1, UQCR10, UQCRB, UQCRQ, USF2, USP22, USP33, UXS1, VAMP2, VAMP5, VAMP8, VPS28, VPS29, VSIR, WARS1, WDR82, WDR83OS, WIPF1, WSB1, XAF1, XBP1, XCL1, XCL2, YBX1, YPEL3, ZBTB25, ZCCHC8, ZDHHC7, ZFP36, ZFP36L1, ZNF430, ZNF506, ZNF593, ZNF639, ZNF706, ZNFX1, ZNG1B
